Source: Rummagene, which extracts columns of genes from supplementary tables. Genes are given as human symbols even where the study used another organism, and not in the table's order.

Genes (15): CASR CDO1 EGLN1 EGLN3 KDM4B KDM4C KDM4E KDM5A KDM5B KDM5C KDM5D KDM6A KDM6B PHYH TET2
Column: cancers-13-00350.nxml--2-OGD_Type
Caption: enzymes (mediators of DNA-demethylation), and RNA-demethylases (reported in vitro for 2-ODGs are shown is **Table 1**)  2-OGDs with reported affinities for oxygen from in vitro assays. The KM values for oxygen have been determined via a range of in vitro experiments. The KM obtained is affected by substrate, conditions, and technique, and therefore provides only a possible indication of oxygen sensing capability. We have assessed, from the reported KMs and cellular data, whether these 2-OGDs might act as oxygen sensors. * Median KM from multiple studies (individual values listed in Supplementary Table S1)HydroxylasesPHD2PHD34-PHα1PAHXCDO1FIHHydroxylases (known as DNA demethylases)TET2JmjC demethylasesKDM4BKDM4CKDM4EKDM5AKDM5BKDM5CKDM5DKDM6AKDM6BCysteamine (2-aminoethanethiol) dioxygenase

Paper: PMC7832865
